Source: Rummagene, which extracts columns of genes from supplementary tables. Genes are given as human symbols even where the study used another organism, and not in the table's order.

Genes (11): BMF, CA9, DHRS2, DNAH6, FOXN1, INPP5D, JAK1, JAK2, MUC16, SCARA5, TMEM229B
Column: 41598_2024_81196_MOESM2_ESM.pdf-0-Unnamed_0

Paper: PMC11681093
